Paper: PMC9597352
Gene lists read by software from the paper's tables and supplementary files (Rummagene). Names were converted to human gene symbols, whatever the organism studied; row order is not kept.

Column: JCB_202108001_TableS1.xlsx-7358_list-Unnamed_2; JCB_202108001_TableS1.xlsx-7358_list-Unnamed_3
Caption: was the second most abundant hit in the TAP eluate, second only to RUFY1 (**Table S1**)  is a list of RUFY1 interacting proteins identified from HEK293T cell lysates by TAP-pulldown assay followed by mass spectrometric analysis  Click here for additional data file
Genes (663): RUFY1 RANGAP1 GIGYF2 SLC25A11 HECTD1 SF3B3 CAPZA2 SLC25A13 PFKL FN3KRP GABARAPL2 PSMD2 DHRS7B EPRS1 RPL3 HSPA4L NUP93 RPL7 TUBB2A MCM3 CDSN EFTUD2 PAPOLG RPSA TTC4 IGF2BP1 RPS4Y1 PIP RPL22 HSP90AA1 USP7 HNRNPF MYO1B TUBB4A TBP TUBAL3 HDAC3 IDE TPM2 SNRNP200 DHX15 RCN2 MRPS9 ABCD3 XRCC6 YWHAZ LRPPRC HADHA RPS29 AP3B1 PSMC5 ACBD3 TRMT2B WDR77 KDM1A ENPP1 MTHFD1 SMC2 CHUK GPS1 INA SYNCRIP RBBP4 GART MYO1D CNN3 PRMT1 DYNC2H1 SCAPER NEK10 TNRC6B RPL24 PCBP1 AP1M2 TMEM33 CTPS1 ARL1 ANKRD17 TUBB6 COPA FBXO30 SDHA CHCHD2 IARS1 DCTN1 SMC4 RPS15A GPR25 RPS6 HEATR3 SLC25A1 AMOT PRPSAP1 HNRNPR NTPCR PRPF19 NUP107 CALM2 MYO1C RBBP7 RPL15 KNTC1 NOP58 TRIM28 CDK4 TMPO DNAH3 PELO LBR RPL14 PFKM PIGK HSP90B1 MYO6 PSMD14 CAT NME1 PSMD3 SPNS1 RPS17 ACOT9 CAMK2D CD2BP2 TFB2M MAGED2 ESYT2 DDX1 PGRMC1 PDCD6IP ECHDC1 HNRNPA2B1 SLC27A4 CCAR2 RAN IPO7 DDX21 HPRT1 H2BC3 USP11 COPG2 STRAP KPNA2 PYGL ACACA CSE1L PRRC2B TXN LDHAL6A HSPA8 RPL13 MCM6 CCT3 SLC2A1 NDUFA5 COMT CLTC UBE2O EIF4ENIF1 HDAC2 CSTB HUWE1 HAX1 KIF5A SLC1A5 VPS35 RAB1A DIRAS2 SLC25A10 TARS2 PCCA HACD3 CNOT1 RPS4Y2 TNPO1 RPN1 SMARCE1 PTCD3 AGK MAT2A RPS7 ZSCAN29 ATP2B4 CFL1 FOCAD RO60 CCT5 SSR3 PSMD12 SKP1 HSPA5 CASK HEATR6 RPL23A YBX1 POLDIP3 TMEM126A UGGT1 GCN1 CCT7 ARF4 TUBB2B ABCB10 VIM COPS4 PPP1R13L MCM5 RPL19 RPS19 DES FXR1 LDHA NUP88 SLC25A5 RFC4 TIMM23 COQ8A PLD3 MRPL40 ACTA2 RPL11 SEC22B BAG4 RUFY2 H2BC9 EIF4E2 PRDX1 PSME3 NUP160 ATP5MF FARSA CNP MSH2 RPL4 PRDX2 MAPK1 CCT6A RPN2 SERPINB6 TUBB DHCR7 NXN EMD CAPZA1 CAND1 H4C1 RAB5C LIN7C LSM14B DHX9 CUL3 SERPINH1 CAND2 KPNB1 MOSPD1 UTRN PLS1 RPL37A NSUN2 MYLK2 TLE3 PRAF2 LDHB GSTP1 ATP5F1A MCM7 DYNC1I2 RARS1 DYNC1LI1 COL14A1 CCT4 ENO1 RPS9 ACTR1A SLC3A2 LAS1L NME2 DCAF6 GTF2I RINT1 ADAR RAP1A RPS11 ILF2 CKAP5 POLR3H RPS20 PRKDC FUS NR2F2 PHB2 NAP1L1 CAPZB H1-0 PPP6C NDUFS8 DYNC1LI2 CIAO2B RPL10A HSPA2 HNRNPH1 GTF3C1 MYH9 RPS23 MRPS31 RBM14 MMS19 MATR3 HTT HAUS8 KPNA3 CUL4A CPNE3 NT5DC2 TUSC2 PSMB6 PSMC1 SRP72 ATP1A1 RPS26 FLAD1 ACLY CDC42BPA MOGS KDM3B UBAP2L MBD3 DCTN2 YTHDF2 STUB1 SSR4 NUP133 GLRA2 FBXO22 SLC25A4 RNF213 TARBP1 DDB1 CAD PAICS HSPH1 TUBB3 PRKAR2A RFC2 TUBA3C LYZ NUP62 XPO1 PGAM5 RUFY3 RPS25 RPS3 RBMX RNH1 EIF6 TRIM72 AP1M1 LRRC1 HACL2 CDC42 H1-2 TRMT10C HNRNPM XPOT TUBGCP3 PSMC2 NIPSNAP1 PKM DDX5 CCT6B KRT13 RPL27 WDR41 RUVBL1 NTMT1 PPP2R1B NCOR2 EIF3A PCMT1 ACAT1 DNAJA2 NUP188 RPL8 FAR1 RUVBL2 IPO9 KMT2A FASN RPS14 SPTLC2 NAA15 HSDL2 RHBDD2 RPL10 RPLP0 ADSL SMC1A PTBP1 SLC25A3 MRPL10 CALM1 RPS13 LRBA ARHGEF2 EIF3L STIM1 HSPA4 RPL26L1 MRPS27 HNRNPA1L2 ESYT1 DDOST TUBA1B MYL12A UBA52 C1QBP IPO4 NDUFA10 EXOSC2 RPL7A MAP3K1 HSPA1B PRMT5 PPM1G SNAPIN COPG1 CDC73 NCAPG PHKA1 MTHFD1L ANXA2 RPL17 USP9X DNAJA1 PSMC3 RAB18 EXOSC9 CANX OPA1 TCP1 COPB2 XPO5 SSR1 RPLP1 RPS24 ILF3 SF3B1 SLC25A22 PPP1CA STOML2 MTA2 PCBP2 PTPMT1 EIF2B4 NPEPPS SLC25A6 TUBA1C GNPAT PC PPP2R2A DNAJC7 VCP ATP5F1C PFDN2 PHB1 PWP2 IPO5 HAT1 MRPS18B NDUFS3 HNRNPCL2 PPP2R1A HSPA9 SF3B2 TIMM50 MRPS22 DPM1 AZGP1 FLNA IQGAP1 NCOR1 EEF2 EXD2 RPL35 ACTG1 CAPN2 RPS4X HLA-B RPL9 RPL31 PGM3 THOC3 NUCLEOLIN AGRN TUBGCP2 IPO8 GAPDH BAG2 ZW10 VDAC2 UBR5 ALDH18A1 DIS3 NUMB HNRNPH2 CYFIP1 ALDH1B1 RPLP2 LARP4 PCK2 DNAJA3 MYL6 PRDX4 USP17L7 NAP1L4 GALK1 DYNC1H1 PFKP EEF1D RPS8 EIF3B ATXN10 PPP2CA PRRC2A TBL1XR1 NRDC MRPS7 H1-1 PABPC1 RPS27 NUP205 EEF1B2 TBC1D9B KDELR1 OLA1 NXF1 AP2M1 LAMP2 ARAF SFXN1 MED23 ACSL3 DIAPH1 XRCC5 ATP2A1 FAF2 AIFM1 TSC2 DHX40 PCCB NUP155 PIGS USO1 TARDBP DAP3 BLMH UMPS NUP98 NPM1 ATP5PO RPS2 MCCC2 DOCK7 EEF1A1 RAVER1 EIF4G2 RPL23 CCT8 FBL KIRREL2 UBA1 PRDX3 ANAPC7 PHGDH YME1L1 SERBP1 PPP6R3 KIF11 ARFIP1 USP24 RPS18 IRS4 HSD17B12 PRPH CHCHD4 RPS16 MAVS HELZ RPL27A NDUFS2 YWHAQ GGH UQCRC2 TUBB4B ATP2A2 SCRIB S100A14 DDX3Y GAPVD1 MAP7D3 BSG SAMHD1 SPTLC1 FARSB HNRNPU MAGED1 HNRNPK PAF1 MDN1 H1-5 RANBP1 COPB1 PGRMC2 LPCAT1 TBR1 NBAS TUFM MSH6 PSMC6 HSPBP1 ATAD3A H2AC12 NOC2L PSMD1 HSP90AB1 RANBP2 HSPD1 MRPS23 RPL38 DGKE FKBP8 ATP5F1B RPL18 HSPB1 CAMK2B DCAF7 YWHAE TRAP1 KHDRBS1 PSMD11 TUBA4A RPL12 AHCY RAE1 ALDH3A2 RAB29 HAL FAM53B HSPA1L CCT2 RPS3A DDX17 RPS10 CDK1 COPE H1-10 SRPRB MCCC1 EIF4G1 EEF1G UNC45A HBB DARS1 IMPDH2
